Paper: PMC8518598
Source: Rummagene, which extracts columns of genes from supplementary tables. Genes are given as human symbols even where the study used another organism, and not in the table's order.

Column: COBI-35-1396-s004.xlsx-LEMIS_Science_forensic_educatio-unit
Caption: Supporting Information  Click here for additional data file
Genes (5): THPO, C3, PPP1R3A, MGAM, LTA
